Paper: PMC10767586
Gene lists read by software from the paper's tables and supplementary files (Rummagene). Names were converted to human gene symbols, whatever the organism studied; row order is not kept.

Column: MGG3-12-e2291-s001.docx-2-TMEM67
Caption: The initial laboratory studies showed a cholestatic dominating pattern of liver function abnormality (Appendix **S1**)  Appendix S1  Click here for additional data file
Genes (20): TTC21B, UQCRB, DYNC2I2, VIPAS39, UQCRC2, VPS33B, XPNPEP3, DYNC2I1, TUFM, UBR1, TTR, ZNF423, VARS2, UQCRQ, VIL1, ATP7B, WDR19, WDR35, TSFM, UGT1A1
